Gene lists read by software from the paper's tables and supplementary files (Rummagene). Names were converted to human gene symbols, whatever the organism studied; row order is not kept.

Genes (16): ANK1, COL11A1, COL11A2, COL12A1, COL16A1, COL1A1, COL1A2, COL28A1, COL4A4, COL6A1, COL6A2, COL8A1, HIF1A, IL6, MMP16, ZFHX4
Column: v1.xml-Table_2-GENES

Paper: PMC11562872
